Paper: PMC10818499
Source: Rummagene, which extracts columns of genes from supplementary tables. Genes are given as human symbols even where the study used another organism, and not in the table's order.

Column: molecules-29-00419.nxml-Table_1-Gene
Genes (7): GAPDH HSPA5 CCL2 IL6 EIF2AK3 ATF4 FASN
